Paper: PMC8378996
Gene lists read by software from the paper's tables and supplementary files (Rummagene). Names were converted to human gene symbols, whatever the organism studied; row order is not kept.

Column: v1.xml-TABLE_1-Gene_symbol
Genes (16): A2M, CCL20, CHPT1, CXCL1, CXCL3, FOSL1, JAG1, MAP2K1, MGP, NT5E, PIK3CB, PTX3, SERPIND1, SERPINF1, SPP1, TGFB2
